Source: Rummagene, which extracts columns of genes from supplementary tables. Genes are given as human symbols even where the study used another organism, and not in the table's order.

Genes (93): ADCYAP1, ADORA2A, APOE, APP, ATF4, ATN1, BDNF, C1QA, CD44, CNTF, CREB1, CRYAB, CSF1, CTNNB1, CX3CL1, CYP19A1, DCC, DIO2, DIO3, DNMT1, EGR2, EGR3, ERBIN, FEV, FKBP1B, FLNA, FMR1, FOS, GFAP, GJB6, GRIN3A, HDAC4, HDAC5, HTT, IFNG, IGF1, IGF2, IL1A, ISL1, ITGB1, ITPR2, JUN, KDM1A, KIF1B, MAP2K1, MAPT, MKNK1, MTOR, MYOC, NFASC, NGF, NPC1, NR1H2, NR1H3, NR2F1, NTF3, NTRK2, PECAM1, PIAS1, POU4F1, PPARGC1A, PRKCG, PRNP, PSEN1, PSEN2, PTGER2, PTGER4, QKI, RGS4, ROR1, ROR2, S100A8, S100A9, SKI, SLC16A2, SMAD3, SNCA, SOX2, SP1, SPRY1, SPRY2, STAT1, STAT2, TCF7L2, TGFB1, TLX1, TLX3, TP53, TSC2, ZFP36L2, ZFP57, ZNF106, ZNF503
Column: enu-eN-NWR-0511-22-s07.xls-Sheet0-2000-2022_QIAGEN_All_rights_reserved

Paper: PMC10124152
